Source: Rummagene, which extracts columns of genes from supplementary tables. Genes are given as human symbols even where the study used another organism, and not in the table's order.

Genes (28): CXCL11, PRL, ENG, CDH5, ALCAM, SELE, NTF4, CSF1R, CCL19, IL10RB, ERBB3, BMP7, FLT4, MIF, BMP5, TIMP2, IGF2, TYRO3, IL5RA, AGRP, LIF, FGF4, PDGFA, CXCL16, IL18BP, CD14, CD80, TNFRSF10C
Column: cbt-13-1123-s01.pdf-37-Gene
Caption: that remained unchanged (log2 relative expression IIB-BR-G-MTS6/IIB-BR-G between 1 and -1) are shown in **TableS1 and S2**

Genes (11): TIMP4, TNFSF11, AXL, FAS, CXCL12, PDGFRB, LEPR, TGFB1, TGFB2, KIT, TGFA
Column: cbt-13-1123-s01.pdf-38-Gene
Caption: that remained unchanged (log2 relative expression IIB-BR-G-MTS6/IIB-BR-G between 1 and -1) are shown in **TableS1 and S2**

Genes (8): CCL3, CXCL5, CCL23, INHBA, IL2RB, CXCL1, IL6R, CXCL8
Column: cbt-13-1123.nxml--Gene_Symbol
Caption: deregulated proteins in IIB-BR-G-MTS6 compared with IIB-BR-G cells are shown in Tables 1 and **2**  Deregulated proteins in IIB-BR-G-MTS6 cell extracts secreted compared with parental IIB-BR-GCCL3IL2RaCXCL1Adipoq (APM1)IL8INHBAIL6stIL6RCCL23IL12CXCL5IL2RB

Genes (30): IL18, OSM, CXCL5, CCL8, CXCL8, CXCL1, CCL5, IL1R1, IFNG, TNFRSF10C, IL6, TGFB1, IL11, IL4, CXCL11, CSF2, IL18RAP, CCL16, CCL18, TNFRSF11B, NTF4, CXCL16, CSF3, CCL20, CXCL12, CCL19, CXCL9, CCL17, PPBP, CCL4
Column: cbt-13-1123.pdf-6-Gene_symbol

Paper: PMC3461818
